Paper: PMC11863264 (part 2 of 3)
Source: Rummagene, which extracts columns of genes from supplementary tables. Genes are given as human symbols even where the study used another organism, and not in the table's order.

Column: NIHMS2051748-supplement-Supp_Tab___Fig.xlsx-Supplemental_Table_S1-Unnamed_17
Genes (1059): AASDH, AASS, ABCA7, ABCC12, ABCD3, ABCG4, ABHD1, ABHD3, ABI3BP, ABLIM1, ABRAXAS1, ACAA1, ACAD10, ACAD8, ACBD4, ACBD5, ACCS, ACSF2, ACTN4, ACTR1B, ACYP1, ADA2, ADAM11, ADAM22, ADORA1, ADPRH, AFDN, AFF1, AGAP3, AGBL2, AGFG1, AHSP, AIFM2, AIFM3, AIMP1, AKAP3, AKT1S1, ALAS1, ALDH16A1, ALKBH6, AMZ2, ANAPC15, ANAPC2, ANAPC4, ANKRD24, ANKRD33B, ANKRD34A, ANKRD6, ANKS1A, AP3B1, AP5M1, APRT, ARF4, ARHGAP12, ARHGAP18, ARHGAP22, ARHGAP25, ARHGAP30, ARHGAP36, ARHGAP5, ARHGEF18, ARHGEF40, ARHGEF6, ARL14EP, ARMC2, ARMC6, ARMC8, ARMCX1, ARMCX4, ARRDC1, ARSL, ARVCF, ASB1, ASH1L, ASPH, ATE1, ATF7IP, ATG13, ATG2A, ATG4D, ATG5, ATG7, ATIC, ATM, ATOSB, ATP10D, ATP11C, ATP2A2, ATP2A3, ATP5MC2, ATXN7L1, ATXN7L2, AUH, AZIN1, B3GALNT1, BAIAP2, BCAS1, BCO2, BEST1, BIVM, BLTP3B, BMF, BOC, BORA, BRD2, BRD4, BRINP3, BRMS1, BRPF1, BSN, BTBD19, BTC, BTD, C1QTNF4, CABYR, CACNA1E, CACNA1G, CACNB1, CACNB2, CAMK2G, CAMKK2, CAPN10, CAPRIN2, CARD10, CARF, CASKIN1, CASP8AP2, CAST, CASTOR1, CBARP, CBFA2T2, CCAR1, CCDC117, CCDC136, CCDC138, CCDC14, CCDC148, CCDC15, CCDC158, CCDC159, CCDC18, CCDC181, CCDC191, CCDC28A, CCDC40, CCDC61, CCDC85A, CCND3, CCRL2, CD47, CD83, CD86, CDC123, CDC14B, CDC25B, CDC42BPA, CDC45, CDK14, CDK15, CEBPG, CELF4, CELF6, CEMIP, CENPQ, CENPX, CEP135, CEP164, CEP170B, CEP250, CEP78, CFAP210, CFAP263, CFAP46, CFAP61, CFAP69, CFC1B, CFLAR, CGA, CHD1L, CHGA, CHKA, CHODL, CHRNB1, CHST1, CHST10, CHST15, CHST3, CHTF18, CHTOP, CHUK, CIAO2B, CIDEA, CIPC, CIRBP, CITED1, CKMT1A, CLEC16A, CLEC20A, CLEC2D, CLHC1, CLN3, CLN6, CLOCK, CLP1, CLPB, CMBL, CMC1, CMC2, CMSS1, CMTM7, CNNM3, CNTFR, CNTN4, COG6, COL13A1, COL20A1, COL23A1, COL27A1, COL3A1, COLEC10, COQ10B, COQ6, CORO6, CPA6, CPNE3, CPNE5, CPSF6, CPXM1, CRACD, CREB1, CREM, CRIM1, CRLF1, CRTC3, CRY2, CSGALNACT2, CSNK1G1, CSTF1, CTIF, CTNNA3, CTSV, CUL1, CUL3, CUX1, CWC25, CWC27, DAG1, DAXX, DBF4, DCAF17, DCAF6, DCP1B, DCTD, DCUN1D2, DCUN1D5, DCX, DDHD2, DDX11, DDX54, DECR1, DENND10, DENND1A, DENND2B, DEPDC1, DEPDC5, DERL3, DGUOK, DIAPH2, DICER1, DLEC1, DLGAP4, DMPK, DMXL2, DNAJC10, DOCK6, DOCK9, DPY19L1, DTNB, DTYMK, DUOX1, DUSP22, DXO, DYSF, DZANK1, EBF1, EBP, ECD, ECE2, ECHDC2, EED, EFCAB5, EHMT1, EIF2AK4, EIF4E2, EIF5A2, EIPR1, ELN, EMC1, EML6, EMSY, ENKUR, ENTPD5, EPB41L2, EPB41L4A, EPS15, EPS15L1, ERAP2, ERGIC2, ESRRG, ETV7, EVI5, EVL, EXOC3, EXOSC9, EYA1, EYA4, FABP4, FAF2, FAIM, FAM110A, FAM110B, FAM135A, FAM234A, FAM53A, FAM8A1, FANCG, FANK1, FASTKD2, FBXL19, FBXL20, FBXL4, FBXL6, FBXO4, FBXO6, FBXW10B, FBXW4, FCGRT, FES, FGD2, FGFR1OP2, FHIT, FIGN, FKBP2, FKBP5, FKBP7, FLII, FLNA, FLVCR2, FNBP1L, FNDC5, FOXN3, FRYL, FUBP3, FYN, GAD1, GAK, GALK2, GALNT10, GALNT17, GALNT6, GAN, GANC, GASK1B, GATAD2A, GBGT1, GCNT1, GDE1, GFRA2, GGCX, GGNBP2, GIT2, GK, GLB1L, GLI1, GLIPR2, GLRA2, GLRX3, GNB3, GNG8, GNL3, GOLGA7, GON4L, GPAA1, GPM6A, GPR137B, GPR173, GPRASP1, GRIPAP1, GRK6, GRM7, GTF3A, GTSE1, GUCY1A1, GUK1, HACD4, HACE1, HACL1, HBP1, HDAC4, HDAC6, HDAC9, HDHD2, HEATR3, HEATR5A, HECTD2, HGS, HHIPL2, HMGCS1, HMGN1, HNRNPR, HOOK2, HPS4, HSD17B10, HSDL1, HSPA12B, HSPBAP1, HYKK, HYOU1, ICA1, IDNK, IFRD2, IGSF9B, IL11RA, IL12RB1, IL27RA, IL3RA, IL4I1, IL6ST, INO80E, INPP4B, INTS6, INTS7, INVS, IQCK, IRAG2, IRF9, ISOC2, ITCH, ITGAE, ITGB1BP1, IZUMO4, JADE3, JAML, JMJD1C, JOSD2, KANSL2, KBTBD12, KCNC2, KCNC3, KCNE1, KCNH7, KCNN2, KCNQ4, KCNT1, KCNT2, KCNV1, KCTD10, KCTD17, KDM2A, KIAA0232, KIAA1191, KIAA1217, KIDINS220, KIF21A, KIF21B, KIF9, KIFAP3, KIFC2, KIZ, KLHDC1, KLHDC2, KLHL18, KLHL24, KRABD3, KRIT1, KRT10, KXD1, LACTB, LARP1B, LARP4, LCMT1, LCN15, LDLRAD4, LEKR1, LIG3, LIMA1, LIMK2, LIMS2, LINS1, LLGL2, LMBR1L, LMNA, LMO7, LNP1, LNPK, LRP2BP, LRRC14, LRRC23, LRRC36, LRRC3B, LRRC4C, LRRC7, LRRFIP1, LRRK2, LRTM2, LSM4, LUC7L3, LUZP1, LUZP2, LY6E, LZIC, MAB21L3, MAG, MAMLD1, MAN2B1, MAN2C1, MANBA, MANBAL, MAP2K3, MAP4, MAP4K2, MAP7D1, MARCHF8, MARK1, MARK3, MAX, MBD5, MBNL1, MBNL2, MBOAT2, MBTPS1, MCF2L, MDM4, MED13, MEF2C, MEIKIN, MEIOB, MEN1, METTL26, METTL4, METTL5, MFSD8, MGMT, MGRN1, MICAL1, MICU1, MIER1, MIGA1, MINAR1, MIS18A, MKI67, MLXIP, MMP11, MNMIP1, MOBP, MOK, MORN2, MRPL1, MRPL10, MRPL22, MRPL42, MRPS15, MRTO4, MSI1, MSRA, MTERF1, MTFR1, MTRR, MVD, MYBPC3, MYL6, MYO19, MYT1L, N4BP2L1, NAA16, NAA60, NAB1, NAT9, NAV1, NAV3, NAXD, NCOA1, NDEL1, NDRG2, NDRG4, NDUFS4, NEIL2, NEMP2, NF2, NFASC, NFXL1, NFYA, NFYC, NGLY1, NID2, NKAIN4, NKTR, NME6, NPAS2, NPDC1, NPFFR2, NPHP4, NQO1, NRDC, NRSN1, NSUN2, NUDT13, NUDT16L1, NUDT6, NUDT7, NUP42, NUP62CL, NUP85, NUSAP1, OBSCN, OBSL1, OCIAD2, OCRL, ODAD1, ODAD2, ODAD4, ODF2, OGFOD3, OPALIN, ORC4, ORMDL1, OTOS, OXNAD1, P2RX2, P2RX4, PABPC4, PACRGL, PACSIN2, PAK6, PALB2, PAN2, PAN3, PAQR3, PAQR6, PARD3, PARP16, PBRM1, PCBP3, PCDH11X, PCDH17, PCGF3, PCIF1, PCM1, PCNX3, PDE1A, PDE4B, PDE4D, PDLIM5, PEX1, PEX10, PEX11B, PEX11G, PEX14, PEX5L, PEX6, PGAM2, PGAM5, PGAP2, PGM1, PHC2, PHF20, PHF21B, PHF24, PHF3, PHOSPHO1, PHYH, PHYKPL, PI4KB, PIBF1, PICALM, PIGO, PIGZ, PIK3AP1, PIP5K1A, PIR, PISD, PITPNM2, PJA1, PKDCC, PKNOX2, PLA2G4E, PLCD3, PLCD4, PLCG1, PLCL1, PLEKHA6, PLPPR2, PLXNB2, PLXNC1, PMS1, PNP, POC5, POGLUT1, POLM, POLR2I, POLRMT, POMT1, POR, PORCN, POSTN, PPIH, PPIP5K1, PPOX, PPP1R16A, PPP2R3C, PPP3CB, PPP6R2, PPRC1, PRAM1, PRELID3A, PREPL, PRICKLE1, PRKCQ, PRMT7, PRP4K, PRPF18, PRPF40A, PRRC2C, PRRT2, PRUNE2, PSD3, PSMB2, PSMC5, PSPH, PTPA, PTPN12, PTPRK, PTPRM, PUM1, PWWP3B, PXK, PXMP2, PXN, PYCR3, QKI, QPRT, QTGAL, R3HDM2, RAB11A, RAB27A, RAB40B, RAB4B, RAD52, RAF1, RALGAPA1, RALYL, RAP1GAP2, RAPGEFL1, RARS2, RASA2, RASGEF1C, RASGRP4, RBBP6, RBBP9, RBM12B, RBM23, RBM42, RBM5, RBM6, RC3H1, RCN3, RECQL4, REV1, REV3L, RGS11, RGS19, RGS6, RGS8, RHBDF1, RHCG, RHOF, RIC8B, RIMBP2, RIMS1, RINT1, RIOX2, RIPOR1, RITA1, RMND5B, RNF112, RNF14, RPP40, RPTOR, RPUSD3, RRAGB, RRP36, RSRC2, RTKN, SAMD4B, SAR1B, SCAP, SCARA3, SCG5, SCLT1, SCLY, SCMH1, SCML1, SCN1A, SCN3B, SCYL3, SEC16B, SEC22C, SEC24B, SEC31B, SECISBP2, SEMA3G, SEMA6C, SEPTIN4, SEPTIN6, SERAC1, SETD7, SETDB2, SF3A1, SGF29, SH3GL1, SH3KBP1, SIK2, SKIC8, SLC10A6, SLC13A5, SLC20A1, SLC22A23, SLC25A14, SLC25A21, SLC25A24, SLC2A8, SLC35E2B, SLC35F3, SLC35F6, SLC37A1, SLC38A12, SLC38A5, SLC39A2, SLC3A1, SLC4A11, SLC6A12, SLC6A9, SLC9B2, SLCO4A1, SMAD2, SMARCA2, SMC5, SMG1, SMIM11, SMPD4, SNF8, SNRPB2, SNRPE, SNRPN, SON, SORBS1, SORBS2, SOX5, SPATA18, SPATA20, SPG11, SPIRE1, SPOP, SPTBN2, SRP19, SRR, SRSF12, SSH1, ST18, ST3GAL6, ST7L, ST8SIA5, STAB1, STAC2, STAG2, STAR, STARD8, STIM1, STK11, STK33, STOML1, STPG1, STX3, SUGCT, SUN2, SUZ12, SVIL, SYNCRIP, SYNE1, SYNRG, SYT1, SYT3, SYTL2, TACC1, TAF1D, TAF5L, TAF9B, TANC2, TANGO2, TARBP2, TASOR, TASOR2, TBC1D1, TBL1X, TCAIM, TCEANC, TCEANC2, TCF7L2, TCP11, TEAD1, TENM3, TENT2, TESK2, TFCP2, TFE3, THAP9, THOC2, TIAL1, TIAM1, TIE1, TLK2, TLR4, TMEFF1, TMEM135, TMEM141, TMEM145, TMEM168, TMEM214, TMEM216, TMEM225B, TMEM259, TMEM266, TMEM267, TMEM39B, TMEM54, TMEM65, TMEM8B, TMIE, TNIP1, TOM1, TONSL, TP53I11, TPP2, TPX2, TRAPPC12, TRAPPC8, TRIM2, TRIQK, TRIT1, TRMT10A, TRMT9B, TRPT1, TRRAP, TSEN15, TSLIG3A, TSNARE1, TSPAN2, TSTD2, TTC14, TTC17, TTC31, TTC38, TTC4, TTYH1, TUBGCP2, TUBGCP6, TULP3, TXNDC11, TXNL4B, TYK2, UAP1, UBA1, UBE2K, UBE3B, UBLCP1, UBXN11, ULK1, ULK3, UNC45A, UNC79, UPF3A, UROS, USP16, USP33, USP34, USP40, USP45, USP53, UTP18, UTP25, UTP6, UVSSA, VARS1, VEZF1, VIRMA, VLDLR, VPS13C, VPS16, VPS33B, VPS41, VPS54, VPS9D1, VSTM2A, WDR13, WDR27, WDR7, WDR83OS, WNK2, WNT10B, WSCD2, XRCC1, XRRA1, YEATS2, YJEFN3, ZBTB17, ZBTB35, ZCCHC8, ZCWPW2, ZDHHC20, ZDHHC4, ZFAND2A, ZFAND4, ZFYVE16, ZKSCAN7, ZMAT1, ZMYM2, ZMYM6, ZNF106, ZNF133, ZNF134, ZNF148, ZNF180, ZNF182, ZNF212, ZNF25, ZNF280C, ZNF311, ZNF33B, ZNF385B, ZNF391, ZNF397, ZNF432, ZNF446, ZNF484, ZNF514, ZNF529, ZNF532, ZNF566, ZNF618, ZNF638, ZNF644, ZNF692, ZNF770, ZNF789, ZRANB1, ZSCAN2, ZSCAN25, ZSCAN26, ZSWIM8

Column: NIHMS2051748-supplement-Supp_Tab___Fig.xlsx-Supplemental_Table_S1-Unnamed_21
Genes (1719): AAK1, AASDH, ABCC5, ABCF2, ABHD14A, ABHD14B, ABHD16A, ABI3BP, ABLIM1, ABLIM2, ABLIM3, ACAA1, ACACA, ACAD10, ACAD8, ACADVL, ACBD6, ACIN1, ACOX3, ACP4, ACSF2, ACSF3, ACSL5, ACSL6, ACSS1, ACTN4, ACTR1A, ACTR6, ACVR1, ACYP1, ADAM15, ADAMTS13, ADAMTS14, ADAMTSL2, ADCYAP1R1, ADGRE5, ADGRG6, ADGRL1, ADGRL2, ADGRV1, ADORA1, AFF3, AFF4, AFG1L, AFMID, AGBL5, AGO1, AHCYL2, AIF1, AIFM2, AIG1, AK1, AK2, AK8, AKAP3, AKAP9, AKIRIN1, AKR1E2, ALDH3A2, ALDOA, ALOX5AP, AMBRA1, AMDHD2, ANAPC15, ANAPC4, ANAPC7, ANGEL2, ANK2, ANKFY1, ANKIB1, ANKRD13B, ANKRD24, ANKRD29, ANKRD42, ANKRD46, ANKRD6, ANKRD65, ANKS1B, ANPEP, AOAH, AP1AR, AP1G2, AP1S2, AP4M1, APBB1, APBB2, APC, APOO, APP, APRT, ARAP3, ARF4, ARFGAP1, ARFIP1, ARHGAP17, ARHGAP22, ARHGAP27, ARHGEF1, ARHGEF18, ARHGEF25, ARHGEF28, ARHGEF9, ARID1B, ARID3C, ARIH2, ARL16, ARL3, ARMC7, ARMC8, ARMC9, ARMCX1, ARMCX2, ARMCX4, ARNT2, ARSG, ARSL, ASAP1, ASB1, ASB13, ASCC1, ASH1L, ASIC3, ASMTL, ASPSCR1, ATAD1, ATAD5, ATF6B, ATG101, ATG2B, ATG7, ATP10A, ATP11B, ATP1A2, ATP2B2, ATP5F1C, ATP5MC2, ATRX, ATXN1, ATXN10, ATXN2, ATXN2L, ATXN7, ATXN7L1, AURKB, AXIN1, B3GALNT1, B3GAT1, B3GAT3, B3GNT3, B4GALT5, BACH1, BAG1, BAIAP2, BAIAP2L2, BBS1, BBS4, BBS9, BCAS1, BCAS4, BCAT2, BCL11A, BCL9, BCL9L, BDP1, BET1L, BGLAP, BICD1, BICDL1, BLTP1, BMF, BMP2K, BOK, BRD10, BRD2, BRD9, BRF1, BRPF1, BSG, BTBD19, BTRC, BUB3, C2CD5, CA14, CABLES1, CACNA1D, CACNA1G, CACNA2D1, CACNA2D2, CACNA2D3, CADPS, CADPS2, CALU, CAMK1G, CAMKV, CAMLG, CAMTA2, CAPN12, CAPRIN2, CAPS2, CARF, CARHSP1, CARM1, CARNMT1, CARNS1, CARS2, CASP8, CASP8AP2, CASTOR1, CATSPER2, CATSPERG, CBARP, CBX5, CC2D1A, CCAR1, CCDC120, CCDC125, CCDC136, CCDC138, CCDC14, CCDC141, CCDC149, CCDC150, CCDC159, CCDC18, CCDC30, CCDC38, CCDC40, CCDC82, CCDC85A, CCDC92, CCHCR1, CCL25, CCND3, CCNDBP1, CCNH, CCSER2, CCT5, CD19, CD1D, CD200, CD47, CD55, CD74, CDC14A, CDC14B, CDC25B, CDC42BPA, CDCA7L, CDH18, CDH19, CDH7, CDH8, CDK12, CDK2AP2, CDK5, CDKN3, CEBPZOS, CELF1, CELF4, CEMIP, CENPE, CENPT, CENPX, CEP104, CEP112, CEP126, CEP128, CEP135, CEP164, CEP44, CEP63, CEP85, CEP89, CFAP100, CFAP210, CFAP251, CFAP46, CFAP52, CFAP54, CFAP69, CHD1L, CHEK2, CHPT1, CHRDL1, CHRM3, CHST1, CHST10, CHST8, CIAO1, CIART, CIB1, CIITA, CIPC, CIRBP, CKMT1A, CLASP1, CLASP2, CLCN2, CLCN3, CLCNKA, CLHC1, CLK2, CLK4, CLN3, CLN6, CLN8, CLP1, CLPTM1L, CLTA, CMC2, CMSS1, CNBP, CNNM1, CNOT3, CNTRL, COA8, COBLL1, COCH, COG1, COG3, COG6, COL11A1, COL13A1, COL20A1, COL21A1, COL27A1, COLEC10, COMT, COPS3, COPS7B, COQ8B, CPAP, CPB2, CPNE3, CPNE9, CPSF4, CPSF6, CPSF7, CRACD, CRAT, CRCP, CREB1, CREB3, CREB5, CREM, CSAD, CSNK1D, CSNK1G1, CSPP1, CTCF, CTNNB1, CTPS1, CTSB, CTSF, CTTN, CUL7, CUL9, CUTA, CWF19L1, CYP27B1, CYRIB, DAZAP1, DCAF8, DCP1B, DCTD, DCTN3, DCUN1D2, DCUN1D5, DDA1, DDB2, DDHD2, DDR1, DDX25, DDX39B, DDX50, DDX55, DENND2B, DENND4B, DENND6B, DGKZ, DGUOK, DHX30, DHX57, DIP2A, DIS3L, DIS3L2, DKKL1, DLEC1, DLGAP4, DLST, DMAC2L, DMAP1, DMPK, DMTF1, DMXL1, DNAH17, DNAH9, DNAJB12, DNAJB2, DNAJC10, DNASE1, DNHD1, DNM2, DNM3, DOCK6, DOCK9, DOHH, DOP1A, DPF3, DPH2, DPH6, DPM1, DPP7, DPY19L1, DPY19L4, DRC12, DRC8, DSC2, DTD2, DTNA, DTNB, DTNBP1, DTX2, DTX3, DUS4L, DUSP11, DUSP22, DVL1, DYNC1I1, DYNC2LI1, DYNLT1, DZANK1, EBF1, EBF4, ECE1, EDEM2, EDEM3, EDN2, EED, EFCAB11, EFCAB14, EFR3A, EGFL7, EGFL8, EHBP1L1, EIF2AK4, EIF2B3, EIF2D, EIF2S3, EIF3L, EIF4A2, EIF4E, EIF4E2, EIF4G3, ELFN2, ELMO1, ELMO2, ELN, EMC2, EML1, EMSY, ENAH, ENKUR, ENPP2, ENSA, ENTPD6, EP400, EPB41, EPB41L1, EPB41L2, EPB41L3, EPHB6, EPS15L1, EPS8L1, ERAP2, ERBIN, ERC2, ERI2, ERI3, ERMARD, ETAA1, ETNK2, ETV7, EVI5, EVL, EXOC3, EXOC3L1, FAF2, FAM110A, FAM120A, FAM135B, FAM149B1, FAM161A, FAM184A, FAM184B, FAM204A, FAM219A, FAM234A, FAM50A, FAM53A, FAM53C, FAM76B, FANK1, FARP2, FASTKD1, FASTKD3, FBRSL1, FBXL19, FBXL2, FBXL20, FBXL6, FBXO21, FBXO25, FBXO34, FBXO41, FBXO6, FBXO8, FBXW4, FCHO1, FCHO2, FGFR1OP2, FHIP2B, FKTN, FLCN, FLNA, FLNB, FLOT1, FLYWCH1, FMN2, FMR1, FNBP1, FNBP1L, FNIP2, FOLR1, FOLR2, FOXN3, FOXP1, FOXRED1, FRMD5, FSD1L, FSIP1, FSTL5, FTSJ1, FUBP3, FURIN, FXR1, FXYD5, FXYD7, GABBR1, GAK, GAL3ST1, GAL3ST3, GALNT18, GALNTL5, GANC, GAPVD1, GAREM1, GARIN5A, GARNL3, GATAD2A, GBGT1, GCDH, GCGR, GDPD5, GFAP, GFM2, GFRA2, GHDC, GID8, GIGYF2, GIMAP5, GIMAP7, GIN1, GINS2, GIT2, GLIPR1, GLMP, GLRB, GLRX3, GLT1D1, GLT8D1, GLUL, GMNN, GNB3, GNG12, GNG7, GNG8, GNL3, GNL3L, GNPTAB, GNPTG, GPAA1, GPANK1, GPATCH8, GPCPD1, GPHN, GPR107, GPR137, GPR155, GPR85, GPRASP1, GPRASP2, GPS1, GPX8, GRB10, GRIK5, GRIN2B, GRIN3A, GRIP1, GRK4, GRM7, GRPEL2, GSE1, GSN, GSTA4, GSTZ1, GTF2H3, GTF2I, GTF3A, GTPBP1, GUCD1, GUF1, GUK1, GULP1, GYG2, HAP1, HAUS1, HAUS3, HAUS6, HAX1, HDAC10, HDAC5, HDAC9, HDHD2, HDLBP, HDX, HEATR3, HECTD4, HECW1, HEMK1, HEPACAM2, HEXD, HFM1, HGS, HHIP, HHIPL2, HIVEP1, HLTF, HMGN1, HMGN3, HNRNPA2B1, HNRNPC, HNRNPD, HNRNPDL, HNRNPLL, HOOK2, HP1BP3, HPS4, HS6ST3, HSCB, HSD17B8, HSPBAP1, HSPG2, HTRA1, HUS1, HYKK, IDE, IDH1, IDH3G, IFI44L, IFT57, IFT88, IGF2BP3, IKZF4, IL10RB, IL12RB1, IL15RA, IL16, IL17B, IL1R1, IL4R, ILF3, IMPA1, ING5, INPP5E, INTS11, INTS6L, IPO9, IPPK, IQCK, IRAG1, IRF5, ISCA1, ITGA10, ITIH4, JMJD7, JOSD2, KANK2, KAT6B, KATNAL1, KAZN, KBTBD3, KCNC2, KCNC3, KCNH7, KCNJ4, KCNK10, KCNN1, KCNN2, KCNQ2, KCNT2, KCTD16, KDM6A, KDM6B, KHDRBS2, KHK, KIAA0232, KIAA0513, KIAA0825, KIAA1217, KIAA1549, KIF13A, KIF13B, KIF1B, KIF23, KIFAP3, KIFC3, KIN, KITLG, KLC2, KLHDC3, KLHDC8B, KLHL20, KLHL27, KLHL32, KLHL5, KMT5B, KMT5C, KSR1, KYAT1, LAMTOR3, LARP4, LCMT1, LCORL, LDAF1, LDB1, LDLRAD3, LENG8, LETM1, LETMD1, LGALS9, LHFPL2, LHFPL3, LIG3, LIMA1, LIMCH1, LIMK2, LIMS2, LINS1, LMBR1L, LRFN5, LRRC23, LRRC34, LRRC71, LRRC8A, LRRFIP1, LSAMP, LST1, LTB, LTBP4, LUC7L, LUC7L3, LYN, LYPD4, LYPLA2, LZIC, LZTS3, MAB21L3, MACF1, MADD, MAEA, MAFG, MAGED1, MAN2A2, MAN2B1, MAN2C1, MANBAL, MANSC4, MAP1A, MAP2K3, MAP3K9, MAP4K4, MAP7, MAP7D3, MAPK15, MAPK8IP3, MAPK9, MAPKAP1, MAPT, MARCHF1, MARCHF11, MARCHF8, MARK3, MARS2, MASP1, MAST4, MATR3, MAX, MBD1, MBD4, MBNL2, MBOAT1, MBTD1, MBTPS1, MCF2L, MCF2L2, MCM8, MCRS1, MCTP2, MDC1, MDH1B, MDK, MEAF6, MEAK7, MECR, MED12L, MED13, MED21, MEDAG, MEF2C, MEF2D, MEGF11, MEI4, MEIOB, METAP1D, METTL16, METTL21A, METTL4, METTL8, MFSD11, MGA, MGAT4D, MGRN1, MIA3, MIB2, MICAL1, MIER1, MIF4GD, MIS18BP1, MKKS, MKNK2, MKS1, MLF2, MLIP, MLLT10, MMAB, MMD2, MME, MMP14, MOBP, MOK, MORC4, MORF4L1, MORF4L2, MORN4, MPHOSPH8, MPHOSPH9, MPND, MPRIP, MPZL1, MPZL3, MRPL10, MRPL35, MRPL42, MRPL49, MRPS16, MRPS18A, MRPS28, MRTO4, MSANTD4, MSI1, MSMB, MTA1, MTA3, MTARC2, MTERF1, MTERF3, MTG1, MTG2, MTHFR, MTIF2, MTMR10, MTMR14, MTMR7, MTO1, MTRR, MTX3, MUC19, MUL1, MUTYH, MXRA8, MYCBP2, MYCBPAP, MYH15, MYH7B, MYL6, MYLK, MYO1C, MYO6, MYO9A, MYOZ1, MYSM1, MYT1, MYT1L, MZF1, NAA16, NAA60, NAGK, NAP1L1, NAP1L4, NAPA, NARS2, NBEAL2, NCAM1, NCAPG2, NCBP1, NCKAP5L, NCOA6, NCOA7, NDOR1, NDRG2, NDUFAF5, NDUFS4, NECAP2, NEDD4L, NEDD8, NEIL1, NEK10, NEMP2, NEXN, NF2, NFASC, NFE2L2, NFU1, NFYA, NFYC, NHLRC3, NID2, NIF3L1, NIPBL, NIT2, NKTR, NLGN1, NMT2, NOD2, NOP58, NPAS2, NPAS3, NPDC1, NPHP1, NPHP3, NPHP4, NPL, NPM1, NPRL3, NQO2, NR2C2, NR4A2, NRF1, NRG1, NRG2, NRG4, NRIP2, NRK, NRXN3, NSD1, NSD3, NSMF, NT5C, NT5C3A, NTN5, NTPCR, NTRK2, NUMB, NUP188, NUP42, NUP58, NUP62CL, NUSAP1, NWD1, NXF1, ODAD1, ODAD2, ODF2L, OPALIN, OPHN1, ORAI2, ORC3, ORMDL1, OSBPL6, OSBPL7, OTOGL, OXNAD1, OXR1, P4HA2, PAAF1, PABPC4, PACSIN2, PAF1, PAK3, PAK5, PAN2, PAN3, PARD3, PARD3B, PARL, PARVG, PATJ, PAX6, PBX4, PCDH17, PCIF1, PCNT, PCNX2, PCNX3, PCYT1B, PDE1C, PDE4A, PDE6C, PDLIM5, PDLIM7, PDP1, PDPR, PDZD7, PELI2, PEX10, PEX11G, PEX14, PEX5L, PFKL, PGAP6, PGGHG, PHF14, PHF2, PHF20, PHF20L1, PHKA1, PHKB, PHKG1, PHLDB1, PHLDB2, PHTF2, PIDD1, PIGQ, PIGV, PIGZ, PIK3IP1, PIP5K1A, PIP5K1B, PIP5K1C, PISD, PITRM1, PKD1, PKM, PKN2, PLA2G7, PLAGL1, PLCB4, PLCE1, PLCG1, PLCL1, PLD3, PLD5, PLEKHA7, PLEKHD1, PLGRKT, PLK5, PLOD2, PLPP1, PLPP2, PLPPR1, PLSCR4, PLXNB2, PLXNB3, PM20D1, PNKP, POLB, POLI, POLR3GL, POLRMT, POMK, POP5, POSTN, POU2AF3, PPA2, PPARD, PPFIA1, PPFIA2, PPIL2, PPIP5K1, PPIP5K2, PPL, PPM1M, PPP1CB, PPP1R12B, PPP1R13B, PPP1R16A, PPP1R18, PPP1R1B, PPP1R35, PPP1R9A, PPP2R1B, PPP2R2B, PPP2R3C, PRDM15, PREPL, PRIMPOL, PRKAR1B, PRMT7, PRP4K, PRR16, PRRC2C, PRRG2, PRRT2, PRSS56, PRX, PRXL2A, PRXL2B, PSEN2, PSMA3, PSMC5, PSMD9, PTBP1, PTBP3, PTCHD4, PTGR1, PTGR3, PTPN2, PTPN3, PTPRD, PTS, PUS3, PUSL1, PWWP3B, PYCR2, QPRT, QRICH1, QSOX2, QTGAL, QTMAN, R3HDM2, RAB11FIP5, RAB24, RAB27A, RAB3IL1, RAB3IP, RAB40B, RAB9A, RAD51C, RALY, RAMP3, RANBP3, RAP1A, RAP1GAP, RARS2, RASA2, RASA3, RASGRP4, RASSF4, RB1CC1, RBBP5, RBBP7, RBCK1, RBFOX2, RBM17, RBM23, RBM26, RBM39, RBM5, RBM6, RBMX, RCBTB1, RCBTB2, RCC2, RCCD1, RCE1, RECQL4, RFC2, RFFL, RFNG, RFT1, RFX2, RGS19, RGS22, RGS6, RGS7BP, RHBDD2, RHBDL1, RHOF, RIC8B, RILPL1, RIMBP2, RIMKLB, RIMS3, RIPOR1, RIPOR2, RMDN2, RMP64, RNASEH2B, RNF111, RNF122, RNF123, RNF130, RNF135, RNF14, RNF144A, RNF146, RNF149, RNF167, RNF182, RNF223, RNF38, RNF4, RNFT1, RNPC3, ROBO1, ROPN1L, RPA3, RPAIN, RPE65, RPH3A, RPH3AL, RPL13A, RPL35A, RPP40, RPRD2, RPS24, RPS6KC1, RRP1B, RRP36, RRP8, RSRC2, RSRP1, RTKN, RTN4, RUFY2, RUNDC3A, RUSC1, RUSC2, RWDD2B, RWDD4, S100A1, S100PBP, SAE1, SAFB, SAFB2, SAMD10, SAMHD1, SAP30L, SAXO2, SBF1, SCAF8, SCAP, SCARF1, SCCPDH, SCLY, SCML1, SCN3A, SCN9A, SDCCAG8, SDR39U1, SEC16A, SEC16B, SEC22A, SEC22C, SEMA3B, SEMA4F, SEMA6C, SENP2, SERAC1, SERPINA6, SETD4, SETDB2, SETX, SF3B1, SFPQ, SFXN2, SGIP1, SGSM2, SH2B3, SH2D5, SH2D6, SH3BP2, SH3RF2, SHISA5, SHMT1, SHROOM4, SIPA1L1, SIPA1L2, SIRT3, SIRT4, SIRT5, SIRT7, SKA2, SKIC2, SLC12A3, SLC16A5, SLC17A7, SLC19A1, SLC22A15, SLC22A23, SLC25A20, SLC25A21, SLC25A29, SLC25A33, SLC25A38, SLC25A40, SLC25A48, SLC25A51, SLC26A1, SLC26A7, SLC27A1, SLC29A1, SLC29A2, SLC2A8, SLC34A3, SLC35B3, SLC35D4, SLC37A4, SLC38A6, SLC38A9, SLC39A14, SLC39A2, SLC4A7, SLC68A1, SLC6A11, SLC6A13, SLC71A1, SLC75A1, SLC7A11, SLC8A1, SLC9A8, SLCO4A1, SLIT2, SLK, SLTM, SMAD4, SMC1A, SMG1, SMPD2, SMPDL3A, SNAP25, SNRNP48, SNRPA1, SNRPB, SNRPB2, SNRPN, SNUPN, SNX10, SNX11, SNX14, SNX4, SNX8, SON, SORBS1, SORBS2, SORBS3, SORL1, SOX5, SP110, SP140, SPAG1, SPAG16, SPAG7, SPATA6L, SPATA7, SPG11, SPHKAP, SPIRE1, SPIRE2, SPOP, SPRED3, SPSB3, SPTBN1, SPTBN2, SPTSSB, SQOR, SRC, SRGAP1, SRR, SRRM1, SRRM4, SRSF2, SRSF3, SRSF4, SRSF5, SRSF7, SS18, SSBP2, SSC4D, SSC5D, SSH3, ST3GAL2, ST3GAL3, ST3GAL4, ST3GAL6, ST7L, STAC2, STARD10, STARD6, STAT6, STAU1, STIL, STIM1, STIM2, STK11, STK25, STK38, STN1, STRADB, STRN3, STRN4, STX10, STYXL1, SUGCT, SUGP2, SULF1, SUPT20H, SUZ12, SYCE2, SYCP2, SYNE1, SYNJ1, SYT14, SYT16, SYT5, SYT7, SYTL2, SZT2, TACC1, TADA3, TAF1A, TAF1D, TAF6L, TAL1, TANC1, TANC2, TANGO2, TAOK1, TARBP2, TARDBP, TARS2, TBC1D12, TBC1D24, TBC1D31, TBC1D32, TBCE, TCAIM, TCEANC, TCERG1L, TCF25, TCF4, TCF7, TCN2, TCP11, TCTN1, TCTN2, TDP2, TELO2, TENM2, TENM4, TENT2, TERB1, TERF1, TESK2, TET1, TFB2M, TFDP1, TFDP2, TGDS, TGFB1, TGFB2, TGFBR3L, THBS2, THNSL1, THNSL2, TIA1, TIAL1, TIAM2, TIMM17B, TIRAP, TJAP1, TJP1, TK2, TLE2, TLK2, TMC7, TMC8, TMEM117, TMEM120B, TMEM131, TMEM145, TMEM161B, TMEM179B, TMEM216, TMEM225B, TMEM245, TMEM25, TMEM266, TMEM44, TMEM54, TMEM87A, TMEM87B, TMEM8B, TMEM9, TMEM94, TNC, TNFRSF11A, TNIP1, TNN, TNNI3, TNNT2, TNPO1, TNS1, TOGARAM1, TOM1, TOM1L2, TOMM20L, TOMM22, TOP1MT, TPD52L2, TPGS2, TPM3, TPP2, TPX2, TRA2A, TRABD, TRAF3, TRAF3IP2, TRAF3IP3, TRAPPC2L, TRIM2, TRIM23, TRIM45, TRIM7, TRIQK, TRMT10A, TRMT9B, TRPC1, TRPM2, TRPM4, TRPV2, TRUB1, TSLIG3A, TSNARE1, TSNAXIP1, TSPAN2, TSSK4, TTC13, TTC17, TTC21B, TTC3, TTC31, TTC39A, TTC7B, TTF1, TTLL3, TTLL7, TTYH1, TUBGCP2, TUBGCP6, TULP4, TUT4, TXNDC11, TXNDC9, TXNL1, TYRO3, TYW3, U2AF1L4, U2SURP, UBAP1, UBAP2, UBAP2L, UBE2D4, UBE2F, UBE3A, UBE3C, UBLCP1, UBR2, UBTD1, UBTF, UBXN11, UBXN8, UCKL1, ULK1, ULK2, UNC5C, UNC80, UPP1, UQCRB, UROS, USF1, USP16, USP4, USP40, USP42, USP5, USP54, USP7, USP9X, UXS1, VCF1, VENTX, VEZF1, VGLL3, VLDLR, VPS13A, VPS33B, VPS52, VPS8, VPS9D1, VSIG4, VTA1, VTI1A, VWA5A, VWC2L, WARS2, WASF3, WASHC3, WDR25, WDR27, WDR33, WDR37, WDR5, WDR62, WDR73, WDSUB1, WIPF2, WIPI2, WNK2, WSB1, WSCD2, XIAP, XKRX, XPA, XPNPEP3, XPO1, XPO4, XPOT, XRCC1, XRN1, XRRA1, YBX1, YIPF1, YIPF2, YTHDF3, ZBTB17, ZBTB26, ZBTB38, ZC3H11A, ZC3H13, ZC3H14, ZCCHC8, ZCRB1, ZCWPW1, ZDHHC16, ZDHHC2, ZDHHC20, ZFAND6, ZFHX2, ZFP1, ZFP62, ZFP69B, ZFX, ZFYVE16, ZHX1, ZHX3, ZKSCAN5, ZKSCAN7, ZMAT1, ZMYM4, ZNF114, ZNF135, ZNF169, ZNF180, ZNF184, ZNF185, ZNF207, ZNF280D, ZNF311, ZNF318, ZNF322, ZNF354A, ZNF362, ZNF366, ZNF385C, ZNF408, ZNF446, ZNF45, ZNF462, ZNF470, ZNF473, ZNF484, ZNF496, ZNF512, ZNF512B, ZNF518A, ZNF532, ZNF592, ZNF646, ZNF662, ZNF7, ZNF746, ZNF782, ZNF821, ZNF862, ZNRF1, ZSCAN23, ZSCAN26
